Paper: PMC11368688 (part 7 of 34)
Source: Rummagene, which extracts columns of genes from supplementary tables. Genes are given as human symbols even where the study used another organism, and not in the table's order.

Column: mmc3.xlsx-RPE_biological_process-Unnamed_419
Genes (62): ABCA7 ADAR AFDN AP2A1 CCAR1 CCT2 CNTN1 CNTNAP1 DBNL DDR2 DDX5 DPYSL2 EPS15 F11R FABP5 FKBP3 FKBP4 FUBP1 GPAA1 GPRC5B HMGCL HPRT1 HSPB1 LTBP3 NDUFA5 NDUFC2 NEXN NIBAN2 PAWR PDHB PDHX PDS5A PLA2G15 POLR2G PRKCB PRMT5 PRPF3 RAB11FIP1 RAB18 RAP2A ROMO1 RPL31 RPL4 RPL6 SCAF4 SEMA4B SNAP23 SPINT1 SRCIN1 SRPRA SRPRB SRSF4 STAG2 THOC2 TMED9 UBE2Z UGGT1 UNC13D VAMP3 VPS13C WARS1 YBX3

Column: mmc3.xlsx-RPE_biological_process-Unnamed_420
Genes (57): ARFGEF2 ATP6V0A1 BAX C3 CCN2 CDC5L CDIPT CRK CSPG4 DHX30 DIPK2A DNM1L EIF5 EXOSC4 FERMT2 FLNB GLUL H1-5 HSP90AA1 LMAN1 LTA4H MAN2A1 MAT2A MTOR NAXE NCAM1 NCBP1 NDUFB8 NOG NUP214 PAF1 PARK7 PDGFRB PPT1 PSMD5 PTBP1 PTGFRN RAB14 RALA RBM4 S100A13 SART3 SBDS SEC61A2 SLC2A3 SNX30 SRC SRP9 SYNGR1 SYP TBCD TIMP3 TMED10 UQCRFS1 VPS26B WFS1 YWHAH

Column: mmc3.xlsx-RPE_biological_process-Unnamed_421
Genes (59): ACAT2 ANGPTL4 ATP6V1G1 BSG CDH3 CEBPB CKB COTL1 CPSF2 CSTF3 CTSC EPB41L3 F11R FOXK1 GAPDH GLYR1 GPD2 GTF3C5 HMGCL HNRNPD HSD17B4 HSP90AA1 HSPB1 INSR ITGA3 KRT5 LPCAT1 MGP MRTO4 MTDH MYO1C NDUFA6 NHERF2 NUDT16L1 NUMB PABPN1 PAF1 PDK2 PLEKHA7 PLXNA1 PMPCB RAB10 RAB14 RAVER1 RRAS S100A9 SF3A2 SFPQ SMARCC2 SNX27 SPON2 THOC1 TMED9 TMEM38A TOP2B UAP1L1 UBXN6 VCL YWHAB

Column: mmc3.xlsx-RPE_biological_process-Unnamed_422
Genes (61): AARS1 ABCA2 ALDH5A1 ARPP19 CDC42EP4 CDKN2AIP CREB1 DDAH2 ECHS1 FXR1 GMPPB GPC1 GTF3C4 HARS2 HIP1 HNRNPA0 HSP90AA1 HYDIN IGF1R KRT1 LAMB1 MAP2K2 MIF NAMPT NCSTN NDUFA7 NES NTM NUP107 NUP54 PALLD PDCD6IP PDHB PIN1 PPP2R1A PPP5C PRDX2 PRKDC PRPF19 PSME2 RAB5B RAD23B RBM10 ROMO1 RTN4IP1 SEC63 SF3B3 SLC25A23 SMPDL3B SNAP23 SRP9 STXBP1 SUCLG2 SYNGR1 TAP2 THY1 TRAPPC1 TWF2 UNC13D YWHAH ZCCHC3

Column: mmc3.xlsx-RPE_biological_process-Unnamed_423
Genes (59): ACTN4 ADAR ANKFY1 ATP6AP1 BSG CTNNB1 CTSZ CXADR DCN EXOSC10 EXOSC2 FASN FBN1 FIP1L1 FOLR1 GMFB GPD2 H1-10 HSPB1 IGFBP5 INPP5A INSR IQGAP1 LAMA2 LMAN1 LONP1 LTBP3 MAPK1 MAPK3 MYH10 MYRIP NCBP1 NUP35 PAK2 PIAS1 PLOD3 POR PPP5C RBP1 ROMO1 SERPINA1 SERPINB6 SF3B3 SNX30 SRSF3 TARS1 TMED10 TOLLIP TTC7B TUBB UBE2N UBE2V2 UFL1 VAC14 VCL WDR1 YBX3 YWHAE YWHAG

Column: mmc3.xlsx-RPE_biological_process-Unnamed_424
Genes (59): ABCA7 ACO1 ALDH5A1 ANXA2 APP BST2 BUB3 CAV1 CRAT CTSH DCLK2 EIF3B FIP1L1 FLNA GAP43 GFRA2 GOLGA2 H1-5 HACD3 HMGCL HSD17B4 HSP90AA1 HSPA4 INSR IPO9 IWS1 MOGS MYH9 NDRG1 NDUFA10 NPC1 NUDT16L1 POLR1C PPP1CA PPP1R10 PPT1 PSMC5 RAB10 RFC2 RPS16 S100A9 SART3 SCARB2 SHANK2 SNRNP200 SOSTDC1 SRSF4 SUPT4H1 TMED1 UBR5 VAMP3 WASL WDR5 WDR77 WNT2B XRN2 YWHAG YWHAH ZFYVE16

Column: mmc3.xlsx-RPE_biological_process-Unnamed_425
Genes (58): ACOT7 ACTN4 ANXA1 AP2A1 APEH ASPSCR1 ATP1B2 ATP6AP1 ATXN10 CAPZA1 CCT8 CLU CSPG4 CSTF2 DCTN1 DLD DNASE1L1 EIF4A2 EIF4A3 ELOB EPHB2 FUBP3 GAPDH GRPEL1 HDAC2 HINT1 JUP MAGI2 MFN2 MT-ND1 MTA1 NUP54 NUP62 PLOD3 PNPO PPP1R9A PPP2CB PRKDC RAB14 RPTOR S100A10 SARNP SLC2A1 SMARCA4 SNAP29 SNX4 SPR SRR STX8 SUPT16H TAP2 TMED10 TMED5 TMEM38A TTC7B TWF2 UQCRB ZFYVE16

Column: mmc3.xlsx-RPE_biological_process-Unnamed_426
Genes (59): ABCD3 ABCE1 ABR ACAD9 ANXA3 APEX1 ATIC ATP6V1G1 BRD4 CAMK2D CBX3 CBX8 CLSTN1 CRKL CRYAB CTSC DDX5 DKC1 DVL3 EXOSC4 FASN FIP1L1 GNAS HEPH HLA-C KIRREL1 KPNB1 KRT80 LAMA5 MAOB MIF MLYCD MT-ND4 NANS NCBP1 NDUFA5 NFIC NOG OXCT1 PAF1 PFAS PLXNB2 PRKCB RAB33B RBM15 RPTOR SARNP SEC62 SF3A3 SF3B2 SNX4 SPTBN2 SRP9 STIM1 TCIRG1 TPR U2AF2 USP5 XPO7

Column: mmc3.xlsx-RPE_biological_process-Unnamed_427
Genes (60): ACTN4 AGPAT4 ALDOC ANXA1 ANXA6 ATIC BAIAP2 CDK5RAP3 CEBPB CFL1 CLCN2 DBNL ECHDC1 EEF2 EHD1 ELMO2 FLNA FUS GBA2 GOT1 GRWD1 GSPT1 H1-5 HSD17B2 KRT1 MAPK3 MAPRE3 NDUFS3 NXN PARP1 PFAS PMPCA PPA1 PPP1R10 PRDM16 PRPF19 PSME2 RAC3 RDH10 ROMO1 RPL13 RPL7 RRBP1 SEC62 SGTA SLK SNRPD3 SOSTDC1 SRI STMN1 STX8 SUPT6H TCERG1 TECR TGFB1I1 U2AF2 USP9X VTA1 XRCC6 ZFYVE16

Column: mmc3.xlsx-RPE_biological_process-Unnamed_428
Genes (60): ALDH5A1 ANXA1 ATP1B1 CAPG CAT CDC73 CLTB CNN1 CNN3 CPT1A CTBS CUX1 CYB5R2 DAG1 DUT EEF2 EIF2B1 EPS15 FKBP4 FLRT3 FN1 FUS GDA GFUS GLS GSK3A GSS HCFC1 HNRNPA1 HSD17B14 LAMA5 MAPK1 MTA1 MYH11 NDUFA6 NUP160 PAK2 PDXK PPP1R7 PRKCB PRMT5 PRPF19 PSMA7 RTN4 S100A11 SARNP SART3 SERPINH1 SF3A1 SH3GLB1 SLC27A2 SNRPA1 SNX30 SOSTDC1 TRA2A TUBB4B UQCRC1 USP9X YARS1 YWHAG

Column: mmc3.xlsx-RPE_biological_process-Unnamed_429
Genes (61): ACADM ADAR AHCY ARFGEF2 BAG2 BIN1 BST2 CAMSAP3 CELF1 CLSTN1 CPSF2 CRAT CSTB DPYSL2 EGFR ENO2 FARSA GATAD2A GLDC GNAS HMGCL HNRNPA1 IPO7 LAMB1 LGALS3 MAOB MMP14 MYH9 NAPRT NUP107 NUP210 NUP43 OTUB1 PDHX PGM5 PRKCB PSMC5 PSMD5 PSMF1 SCAI SEC61A1 SEC62 SGCD SHMT1 SHMT2 SNRPD3 SNX12 SPATA20 SRP14 SRSF10 TARDBP TBL2 TCIRG1 TOLLIP TPR TUBB4A TYR UQCRFS1 WARS1 WDR77 YWHAG

Column: mmc3.xlsx-RPE_biological_process-Unnamed_430
Genes (62): AGRN AHCYL2 AP2B1 AZGP1 CAV1 CCAR2 CEBPB COL18A1 COL5A1 CTBP2 CTSV DBNL DHX9 EFR3A FNDC3A GDI2 GNAS GTF3C3 HSP90AA1 ILK ITGA3 KRR1 KRT17 LAMA5 LTA4H MAPK1 MDH1 MFN2 MIF MTDH MYEF2 NONO NUDT16L1 NUDT21 NUP43 PGM2 PKM PLOD3 PPP2CB PSMA7 PTGIS PYGL RAB33B RDH10 RPA1 RPL6 RPLP2 RPTOR RRBP1 RTN4 SERPINF1 SNX27 SRI SRSF3 TAP2 TFAM UBE2N UBE2Z UQCRC2 YIF1B YWHAB YWHAE

Column: mmc3.xlsx-RPE_biological_process-Unnamed_431
Genes (60): ABCA2 ACO1 AP2M1 ARFGAP1 ASPSCR1 ATP6V1D CAD CAV1 CCAR1 CCDC47 CUL3 DAG1 DDX17 DHCR24 EEF2 ERLIN2 GAPDH GCN1 GPX1 GSTM2 HIP1 HNRNPL IPO7 IRF2BPL KRAS LGALS3 MACROH2A1 MACROH2A2 MAPK1 MBOAT7 ME3 MTOR NCBP1 NPC1 NPEPPS NUP160 NUP58 OC90 PDHB PGAM1 PLXND1 PSME1 PSPC1 PTK7 RBM26 RPL26 RPL4 RPL7 SCD5 SEC63 SGCD SLC25A1 SMC1A SRSF4 SRSF9 TBCD VAMP3 VPS4A VTA1 YWHAG

Column: mmc3.xlsx-RPE_biological_process-Unnamed_432
Genes (60): ACSS1 ADD1 ATP5PB BAX CAV1 CCAR2 CPNE1 CTBP2 CTNNB1 CTR9 DNAJC3 DUSP3 EIF4A3 EXOSC8 GLUL GPD2 GSTM3 HARS2 HCFC1 HSP90AB1 IPO7 KRT6A KRT9 MGLL MTA2 MTREX NASP NDUFA7 NDUFS2 NIBAN2 NXN PABPN1 PACSIN1 PAFAH1B1 PDLIM7 PDXP PFN2 PGM1 PIK3C2A PKP2 PLXNB3 PPP1R10 PRPF31 PRPF4 PTGIS PTN RFC5 RPA1 RPL21 RPLP2 RTCB SERPINF1 SGTA SLC25A10 SRP19 STXBP1 TOLLIP U2AF2 YWHAQ ZMYND8

Column: mmc3.xlsx-RPE_biological_process-Unnamed_433
Genes (59): AARS2 ABCB6 ACTR1A ADAR AGL ALDH6A1 ANXA1 ATP6V1D CD151 CDC37 CLU CNTN1 CPSF6 CSPG4 CYC1 DYNC1LI2 EIF2B1 ENTPD8 GDI2 GTF3C4 HBA1 HNRNPA1 HNRNPD HNRNPR IGF2BP3 KRT14 KRT18 LAMC1 MANBA MAPRE3 MMP14 MPP2 PALLD PALM PARP1 PDCD4 PGK1 PHF5A POLR2E PPP2R1A PRMT5 PSMC5 PYGB RBP1 RHBDD1 RHOBTB3 RPL13 RPL21 RPL7 RRAS SARNP SCRIB SORBS3 SRCIN1 SRRM2 SRSF3 TAP1 TIMM44 VPS4A

Column: mmc3.xlsx-RPE_biological_process-Unnamed_434
Genes (60): ABCD3 ANK2 ANXA2 APEX1 BASP1 BDH1 CAB39 CDC73 CLSTN1 CLTB CPNE1 CST3 CTBP2 CTSZ CYP1B1 DAB2IP EIF4H GLS GSK3A HDAC1 HNRNPA2B1 HNRNPD HNRNPM IGF1R ITGB4 KRT17 KRT8 MBOAT7 MOGS NASP NCBP1 NCSTN NDUFS7 NUP43 NUP58 POLR2G PPM1B PPP2R1A PRKDC PSMF1 PTGR2 PTN PTPRA RHBDD1 RHOB RPL37A SARDH SBDS SCARB2 SET SPINT1 SRSF1 SRSF4 SUPT16H SV2A TARDBP TLN1 UQCRB WDR1 WFS1

Column: mmc3.xlsx-RPE_biological_process-Unnamed_435
Genes (59): AGK APEH ATP6V1C2 BAIAP2 CAV1 CKAP5 COX7A2 CTSC CUL1 DLD DPYSL2 DYNLL1 EXOSC2 FERMT2 FKBP1A GFM1 GFRA2 GMPR2 HNRNPD KHDRBS1 LTBP3 MFGE8 MOSPD2 MRTO4 MTHFD1 NIPBL NUMB NUP93 PABPN1 PALM PFAS PGRMC1 PIK3C2A PRKDC RAB14 RAB33A RDH10 RRBP1 SERPINB4 SH3GLB1 SHMT1 SPR SRC SULF1 SYMPK SYNGR3 TAP1 TFPI2 TMED5 TMOD1 TPM1 TPR TUBB3 UGGT1 VDAC1 WDR33 WDR77 YWHAB YWHAQ

Column: mmc3.xlsx-RPE_biological_process-Unnamed_436
Genes (59): AASS ABCD1 ABCE1 AGPAT4 AP1G1 APEX1 ARID1A ATP6V1G1 BGN BIN1 CAMK2D CD46 COX4I1 CRB2 CRYAB DAB2IP ELN EPB41L3 GNAS GPD1L HDAC1 HDAC2 HNRNPA2B1 HNRNPK HYOU1 IGF1R IGF2BP3 IQGAP1 KHDRBS1 KRT18 MFN2 NAMPT NDUFA9 NIBAN1 NUDT5 NUP160 NUP43 PCBP1 PGK1 PKM PRKDC PRPF19 PSME2 PSPC1 RAB38 RPL4 SART1 SDCBP SERPINB9 SLC17A5 SMARCA1 SRSF7 TRIOBP UGDH UROD VCL VEZF1 VPS54 YWHAH

Column: mmc3.xlsx-RPE_biological_process-Unnamed_437
Genes (58): ABCA2 ADO AP2A2 ARFGAP1 ATIC ATP1B2 CNP CPNE1 DAD1 DHX16 DHX9 FABP5 FERMT2 FN1 GJA1 GOLGA4 GSS H6PD HSP90AB1 IL33 IPO7 IQGAP1 LLGL1 LTA4H MAPK1 MVP MYOF NDUFAF1 NDUFB3 NUTF2 PABPN1 PAK2 PFKL PKM PLGRKT PMPCA POLR2A PSMC5 PTPN11 PTPRM PUF60 RAB14 RAB5A RAP2A RHBDD1 ROMO1 SF3B3 SLC27A2 SPTBN2 SRC SRRM1 SRSF1 TALDO1 TFAM TFIP11 THBS1 TSFM YIF1B

Column: mmc3.xlsx-RPE_biological_process-Unnamed_438
Genes (57): ADAM10 ARFGAP1 ARHGDIA C3 CCDC47 CELF1 CFL1 CLU COL1A2 CRAT CRB2 CRMP1 CSTF1 CTNNB1 CTSH DYNLL1 EPB41L3 EPHB2 EPS15 EXOSC10 FARSA FOXK1 GALNT1 GDA GDI2 HNRNPU IMPDH2 KRT2 KRT5 LMAN1 MSN MTHFD1L MYBBP1A MYH9 NUP107 PAK2 PPIH PREB PRODH PTN RABL3 RAP2B RPL30 SAE1 SCRIB SDCBP SHANK2 SMCHD1 SMPDL3B SNX30 TAPT1 TFG TGFB1I1 TIPRL TNFRSF14 TOLLIP YWHAZ

Column: mmc3.xlsx-RPE_biological_process-Unnamed_439
Genes (59): AHCY AP1G1 ATP6V1A BCKDK CAND1 CAVIN1 CDK5RAP3 CELSR2 CLTA CLU CYP1B1 CYP2U1 DDX39B DLG3 EIF4G2 EXOSC4 FARP1 FBLN5 GAPDH H1-0 HDGF HMGCL HPRT1 HSPG2 KRT1 LIPG LMNB1 LPCAT1 MDK MYLK NCBP3 NDUFV1 NPC1 NUP58 OGDHL PAF1 PHF5A PKM PREB PRKDC RAMAC RBM10 RPS16 SAE1 SERPINB6 SET SGTA SLC17A5 SPINT1 SPTAN1 SYMPK TACC1 TALDO1 TARDBP TOLLIP UBE2N WFS1 XRN2 YIF1B

Column: mmc3.xlsx-RPE_biological_process-Unnamed_440
Genes (60): ABCD1 ANK2 ANXA1 ARL3 CD46 CELF2 CLU CTNNB1 CTSZ DAG1 EGFR FBLN5 FDPS FKBP4 HMGCL HNRNPA0 HNRNPL HNRNPR HNRNPUL1 IMPDH2 ITM2C JAM3 KRT6B LRPPRC MTA1 MVP MYO7A NDUFS5 NRP2 NUP98 P3H3 PITPNB PLD1 PPP1R9B PPP2R1A PRPF19 PSMA6 PTPRK QPRT RAB38 RAB5A RALB RDH10 RPL18 RPL21 RPS8 S100A11 SCD5 SF1 TAP2 TBCB THY1 TLN1 TRIM28 U2AF2 UBA2 UBE2K USP5 YWHAB YWHAQ

Column: mmc3.xlsx-RPE_biological_process-Unnamed_441
Genes (58): ACSS1 AIFM2 ANXA2 ARL3 ATP6V1B2 CCT2 CDC37 CLSTN1 DVL3 DYNLRB1 EHD1 EPHB2 FBLN5 FHL2 GGCT GMPR2 GRWD1 GSTM2 HARS2 HECW1 HSP90AA1 HSPG2 KRT18 LAMA5 LLGL1 LNPK LRRN1 MAN2A1 MYH10 NCBP1 NUP153 PAF1 PAFAH1B1 PBXIP1 PIN1 PLXNB3 PSMA6 PTBP1 PTPMT1 RHOB RPL13 SERPINB4 SF3A3 SGTA SHMT2 SLC16A8 SMARCE1 SNRPC SPATA20 STXBP1 TCOF1 TMEM109 UBE2K UBE2N UCHL1 USP9X XRCC5 YWHAZ

Column: mmc3.xlsx-RPE_biological_process-Unnamed_442
Genes (60): ABCA2 ABHD16A ADAR ALKBH5 APP BAIAP2 BIN1 CNTN1 COL4A2 CRK CRKL CYC1 DDX39B DHRS3 DSG2 DVL3 EEF2 EGFR FASTKD5 FLRT3 GSK3A GTF2I HNRNPL HSP90AA1 HSPB1 IGF2R IMPDH2 IPO5 ITGA3 ITGA6 LIN7C LIPG LNPEP MACROH2A2 MAGI2 MAT2B MYO1D NCBP1 PALS1 PEF1 PLXNA1 PPP1CA PPP1R10 PTGIS RAB5A RALB RAP2A RHBDD1 RING1 RPA1 RPL21 SF3A2 SF3B1 SFPQ TCP1 TRIM28 UBE2N USO1 WASL YBX3

Column: mmc3.xlsx-RPE_biological_process-Unnamed_443
Genes (59): AARS2 ACBD5 AGRN ANK3 ANXA1 ANXA2 AP1B1 AP1G1 BAIAP2 BIN1 CARS1 CPNE1 CTNNB1 CUL1 DDAH2 DHX15 DNM1L DYNLL1 FBN1 GAPDH GATAD2B GLS GLUD1 GNAQ HBA1 HNRNPA2B1 IQGAP2 LIN7A MMP14 MRTO4 MTOR NAMPT NASP NCAM1 NDUFV2 NUP133 NUP155 PDGFRB PDLIM4 PRDX2 PRODH PSMF1 RAB5A RPL26 RPS8 SCRIB SEH1L SF3A2 SRSF3 STXBP1 TBCB THOC1 THRAP3 TPRN USP9X VAMP3 VASP YKT6 YWHAH

Column: mmc3.xlsx-RPE_biological_process-Unnamed_444
Genes (56): AKAP12 ALDOC ANXA2 AP1G1 AP2A1 ARL2 BGN BIN1 CLSTN1 CREB1 CSNK1G2 CTR9 DDAH2 DNM1L EGFR EMILIN1 FIP1L1 G6PD GGCX GPAA1 GSK3A HDAC1 HNRNPA2B1 HSD17B12 IQSEC1 KRT16 LTBP2 MAGI2 MBOAT7 MOGS MYO1D NOG NUDT4 OC90 PAFAH1B1 PDGFRB PIAS1 PKP2 PLOD3 PPM1A PPP1R10 PSIP1 RPL27 RPS8 SART1 SCAF4 SFPQ SHMT1 SRSF4 SUPT6H TCP1 TMED2 TWF1 UFL1 VPS13C VPS26B

Column: mmc3.xlsx-RPE_biological_process-Unnamed_445
Genes (57): ACTN4 AGK ALKBH5 ANXA1 AP1B1 AP2A2 CCDC47 CCT6A CEND1 CTBP1 DKC1 ELAVL1 ELOB EXOSC10 FOLR1 FOXK1 HNRNPA2B1 IGFBP5 IPO5 KRT14 LAMB1 LAMB2 MAGI2 MANBA MFN2 MPST NAMPT NDUFV2 NME1 NUMB NUP214 NUP93 PDLIM5 PI4KA PITPNB PLXND1 PTPRD QKI RAB14 RAP2B RBM47 RRBP1 SBDS SERPINF1 SHMT1 SLC12A2 SRC SRP54 SSRP1 SUPT5H SUPT6H SYMPK TJP1 TRAPPC1 UBA1 UGDH WARS1

Column: mmc3.xlsx-RPE_biological_process-Unnamed_446
Genes (59): AASDHPPT ABCC1 AGAP3 ALDH1A3 AP2A1 ATP6V1H CASP14 CCAR2 CPNE1 CRKL CSTB CTSC DDX5 ERG28 FASN FLNA FOXK1 GAP43 GGCX GNAO1 GOLGA4 GPAA1 ITGB4 KRT19 MAPK3 MVP NIPBL NUP160 OPCML PEF1 PKM PLIN2 PLP1 PRMT5 PTBP1 PTPRM RIDA RNMT ROMO1 RPL7 RSU1 SAR1B SARNP SARS2 SLC12A2 SLC16A8 SRSF5 SSRP1 SUPT4H1 SUPT6H TARDBP THOC1 TMED9 TP53BP1 TRIM28 TUBA4A UROD WASL XRN2

Column: mmc3.xlsx-RPE_biological_process-Unnamed_447
Genes (60): ABCA7 ACOT7 ADSS1 AGK ARID1A BASP1 BAX CAT CNP DAD1 DDX23 DDX5 DLD DUSP3 EI24 EPHB3 FADS3 FN1 FUS GBP1 GJA1 GLUD1 GNAO1 GSTM3 HMGCL IPO7 LTA4H MAOA MAPK3 MATN2 MYO1C MYO7A NAGK NCBP3 NDUFA12 NDUFA8 PACSIN1 PALS1 PIAS1 PLAA PLOD3 PPP5C PRMT5 PRPF8 PSME1 RAB11FIP1 RPL7 SCRIB SEH1L SEMA4B SFPQ SHANK2 SLC25A22 STX8 SUGT1 SUPT6H TALDO1 TGFB2 XRCC6 YWHAZ

Column: mmc3.xlsx-RPE_biological_process-Unnamed_448
Genes (60): ABCA7 AKAP12 ALDH1A3 ALDOC ANK2 ARID1A ASH2L BAG2 CAPZA1 CCDC47 CYP27A1 CYP2U1 DDX39B DIPK2A DLAT FAF2 FARP1 FXR1 GDI2 GOLGA4 GPM6A GSTM2 HAGH IMPDH2 JUP LAMA2 LMAN1 LMOD1 MAD2L1 MAOB MTA2 MTHFD1L NASP NCBP1 NDUFB1 NUBP1 NUP107 NUP214 PRDX1 PRDX6 PRKCB PRMT5 RFC2 RIDA RPL4 RPLP2 SEC22B SEMA3B SNAP23 SSB SYNGR1 TALDO1 TAP2 TFRC TPM2 TTR VCL WARS1 WFS1 XRCC5

Column: mmc3.xlsx-RPE_biological_process-Unnamed_449
Genes (60): ABCE1 ACTA2 ATP2B3 ATP6V1H BASP1 BSG CCT5 CEBPB COX5B CSRP1 CTSC DCLK1 DDX5 DLD DYNLRB1 ELAVL1 EPHB3 GBA2 GLYR1 GMFB HBA1 HNRNPA1 HNRNPU HSP90AA1 IMPDH2 IRF2BPL KHSRP KRAS LMAN1 LSM4 LTBP2 MAPK3 MIF MRTO4 NCBP1 NCCRP1 NDUFS3 NDUFV1 NME1-NME2 NUP58 PCNA PLPP3 POLR2E PPP1R9B PRKCD PRPF19 QDPR RAB35 RAB5B RPL31 RPLP2 RPS16 RPS8 SCRIB SEC61A1 SHMT2 SRCIN1 TNFRSF14 TSN USP39

Column: mmc3.xlsx-RPE_biological_process-Unnamed_450
Genes (58): AGRN ALCAM ALDOC ANK2 ANK3 AP1M1 BSG CAMK2B CAPG CDC73 CDH3 CGNL1 CLTA CLYBL CNN2 CYP1B1 DHCR24 EHD1 EXOSC8 FARSB FKBP4 HIP1 HNRNPD ITM2C KRAS MACF1 MAPK1 MARK2 MRPS9 MYO1C MYO1D NANS NAT10 NEXN PAFAH1B1 PDHX PDIA5 PKM PLD1 PLXNA1 PPP1R10 PPP2R1A PTBP1 PTGIS PTP4A3 RANBP2 RPS16 SAR1B SFPQ SNRPD2 SRSF9 TBL1XR1 TCERG1 TRAM1 TRIM28 WDR5 YBX3 YWHAQ

Column: mmc3.xlsx-RPE_biological_process-Unnamed_451
Genes (59): ADNP ADSS1 ALKBH5 AP1B1 AP2A1 BLVRA CAB39 CAPZA1 CCN2 CDC50A CDH3 CLTC CRMP1 DSC1 DSC2 DUT DYNLRB1 EEF2 FUCA2 FXR1 G6PD GAPDH GPC1 GPX1 GRWD1 HNRNPUL1 HSP90AA1 HSP90AB1 IDH1 IGF2BP3 IPO9 KRT18 KRT5 MCCC2 MYH9 MYO7A NME1 NPM1 NUP160 POLR2A PPA2 PPM1B PPP2R1A PRKDC PRNP PRPF19 PTPMT1 RAB38 SART3 SF1 SMARCE1 SSR1 TECR TFRC TJP1 TMED2 TRAPPC8 WDR33 ZYX

Column: mmc3.xlsx-RPE_biological_process-Unnamed_452
Genes (62): AARS2 ABCC1 ALDH1A1 AP2A1 ASPH C3 DAB2IP FBN1 GAP43 GDI1 GPC1 GPD1L HLA-A HNRNPA3 HNRNPM IPO7 ISYNA1 ITM2C KHDRBS1 KIRREL1 KRR1 KRT1 KRT85 MGP MLYCD MSN NCAM1 NES NIPBL NME1 NUP155 PFKP PHF5A PLXNB2 PPP1CA PPP2R1A PPP5C PRELP PRNP PSMC5 PSPC1 PTGES3 QKI QPCTL RAB35 RAD23B RHBDD1 RPA1 SET SF3A1 SFPQ SLC25A4 SMPD4 SRRT SRSF7 SSB SYP THY1 TTC7B UGGT1 YWHAE ZFYVE16

Column: mmc3.xlsx-RPE_biological_process-Unnamed_453
Genes (62): ACTN4 AFDN AP1B1 AP2B1 C3 CD46 CTNNB1 CTSZ CUL1 DDX17 DDX18 FBN1 GAPDH GJA1 GLDC GMFB GUK1 H1-0 IPO7 IQSEC1 JUP LAMC1 MAN2A1 MAP2K4 MFN2 NASP NAXE NDUFB6 NME1 NRP2 NUDT4 NUP214 OPLAH PIN1 PLOD2 PPP1CA PPP2R1A PPP5C PPT1 RAB35 RAB6B RBBP5 RBM14 RFC2 RHOBTB3 RPL31 RTN4 SEH1L SLC27A6 SNRPD3 SRRM1 SRSF7 SRSF9 SSB SULF1 TGFB1I1 TJP1 TSC22D4 TUBB TUBB4A XRCC6 YWHAB

Column: mmc3.xlsx-RPE_biological_process-Unnamed_454
Genes (60): AKAP12 AP1M1 AP2A1 AP2A2 B4GALT7 CAV1 CDC50A COG6 CSNK1G2 CUX1 DCPS DDX39B DLD DYNLL1 EFEMP1 EIF3B EIF4A2 FBN1 GDI2 GDPD5 H1-0 HDHD5 HSPB1 IGFBP5 LONP2 LPCAT1 MACROH2A2 MAPK1 MBD3 MYO1C NAP1L4 NDUFA10 NIPBL NUBP1 PAF1 PDLIM5 PGM2 PLAA POLR2G PPM1A PRKDC PSIP1 PSMD3 PTGES3 PTMA RAB2A RPL31 S100A6 SDCBP SRSF7 SRSF9 THOC1 TMOD1 TPR TSFM TTR UBA2 UGP2 WDR5 YWHAE

Column: mmc3.xlsx-RPE_biological_process-Unnamed_455
Genes (59): AARS1 ADD1 AKR1B1 AP1G1 ATXN10 CAMSAP3 CPSF7 CSE1L CUL3 DAB2IP DCN DHX9 EIF4A2 ELAVL1 GATAD2A GPD1L GYG1 HNRNPU IDH1 IGFBP5 ISYNA1 KHDRBS1 KIRREL1 MATR3 MFN2 MTREX NANS NDUFV2 NIBAN2 NR2C2 NUP205 NUP214 NUP58 PAWR PCYOX1 PDS5A PFKM PI4KA PIN1 POLDIP3 PRPF3 PSIP1 PSME1 PTK2B RAB5B RPS8 S100A7 SERPINB9 SETD3 SF3A2 SLC25A1 SMCHD1 SNAP23 SRPRA SRR SRRT STBD1 TGFB1I1 THBS1

Column: mmc3.xlsx-RPE_biological_process-Unnamed_456
Genes (60): ABCA7 ACSL4 ADK ALDH3A2 AP2A2 APPL1 ATIC CAMK2A CD46 CPSF1 CUL1 DDX17 ERG28 EXOSC4 EXOSC8 FOXK1 GDI1 GJA1 HARS2 HDAC1 HTRA1 LAMA5 LMAN1 MACF1 MVP MYO1C NOG OSTF1 PDXP PFKP PLP1 PMPCB PPM1A PPT1 PSMD3 PSMF1 PTK7 RBBP5 RCN1 RPL21 RPL6 SAR1B SBF1 SCARB2 SIN3A SRP9 SULF1 TBCB TECR TFG THY1 TMED9 TOP1 UBE2K UBE2Z VAC14 VTA1 WDR77 XRCC6 YWHAQ

Column: mmc3.xlsx-RPE_biological_process-Unnamed_457
Genes (58): ADAM10 ANXA3 APP ATP1B1 ATP6V0A1 CAT CEBPB CERS1 CNTNAP1 CST3 CSTF3 CTR9 DAAM1 FLNB GLDC GRWD1 GSK3A GSPT1 GSTM3 H1-5 HNRNPU IPO9 KPNB1 KRT1 MTOR MYO7A NDUFA12 NUDT4 PACSIN1 PAK2 PAWR PDGFRB PIAS1 PLOD1 PPM1A PPT1 PTPN11 PYCR2 RAB11FIP1 RAB5B RDH10 RFC1 RHBDD1 RPL21 RTCB SCAI SF3A1 SF3B6 SMU1 SPCS2 TFRC THOC1 THRAP3 TMED4 TUBB4B WNT2B YWHAZ ZDHHC5

Column: mmc3.xlsx-RPE_biological_process-Unnamed_458
Genes (58): ADAR ADD1 ANXA2 ARL3 BDH1 BST2 CAD CAMK2B CAT CCT8 CLTA COG6 CTR9 CYP27A1 DAD1 DBN1 DDX39B DEK DLD DYNLL1 EXOSC6 FUS GSTM2 GSTP1 HACD3 HNRNPA2B1 HSD17B4 KRT19 LAMB1 MACF1 MCCC2 MGLL MSN MTA1 NDUFB1 NOG NUP98 PARP4 PDXK PHF5A PRDX6 PTN RBM15 SEMA3B SF3B3 SNRPD3 SRC SRPRA SSB SYNGR1 THY1 TMED7 TOLLIP TP53BP1 TPR UGP2 VAC14 YWHAE

Column: mmc3.xlsx-RPE_biological_process-Unnamed_459
Genes (59): AASS ABCC1 ACTN4 AFDN AKAP8L APP ASRGL1 AZGP1 BAX CAMK2D CD47 CEND1 CLU CNTNAP1 COX5B CRB2 DHX9 EIF3B ELOB EPHB3 ETFB FLNA FOXK1 HECW1 HNRNPA0 HSP90AA1 IPO9 LMAN1 MAPK1 NOG NUP133 NUP210 PALLD PALM PARP1 PDCD6IP PDGFRB PICALM PLD1 POLDIP3 PPA2 PSMD5 PSME1 RAB10 RAB38 RPL31 RPS8 S100A13 SCAF4 SEC61A1 SHMT2 SRCIN1 SUPT16H TCIRG1 TMEM175 WARS1 WASL WDR77 YWHAG

Column: mmc3.xlsx-RPE_biological_process-Unnamed_460
Genes (57): ACSL4 ADD1 AGL AP1G1 AP1M1 AP2M1 APPL1 ATIC ATP1B1 ATP6V0A1 CA2 CNP COL11A1 EXOSC4 GTF3C1 HACD3 HIP1 HSP90AA1 IFITM3 MAN2A1 MLYCD MRPS9 MTHFD1 NFIX NUCKS1 NUDT16L1 PAFAH1B1 PKP4 PLOD3 PRELP PTGIS PTP4A3 RAB38 RAP2A RBM10 RFLNB RPA1 RPL6 RPS16 SLC25A1 SNRNP200 SNRPD3 SNX27 SPINT1 SRI SRSF4 STXBP2 TGFB2 THRAP3 TPR TRIM28 UBE2L3 UBE2Z WDR1 XRCC5 YIF1B YWHAZ

Column: mmc3.xlsx-RPE_biological_process-Unnamed_461
Genes (57): ABCA2 ADNP ADSS1 AFDN ALDH1L2 ALKBH5 APEX1 BAX CCDC47 CCT8 CDC73 CTBP1 CTNNB1 DHX9 DSG2 EPB41L3 EPHB3 F11R FIP1L1 FOLR1 FUBP3 GNAS GOLGA2 H1-10 HAAO HDAC2 HIP1 HNRNPH1 HNRNPR IDH1 KRT1 LGALS3 MAPK1 MAPK3 MATR3 MBOAT7 PDXP PICALM PIK3C2A PRKAR2A PTPN11 RAB10 RAD23B RNASE1 RPL6 RPTOR SEC63 SEH1L SSR1 SYNGR1 TCIRG1 TGFB1I1 TMED2 TMED4 TTR UBE2N VPS4A

Column: mmc3.xlsx-RPE_biological_process-Unnamed_462
Genes (57): AARS1 ANXA2 ATP1B1 ATP6AP1 BAIAP2 BCKDK CAMSAP3 CAPN1 CPT1A DBN1 DDX39B DDX3X DDX5 DPYSL3 EDC4 EPHB2 ERGIC1 FOLR1 GDA GDI1 H1-5 HSD17B14 HSP90AB1 HSPB1 IGF2BP3 IWS1 KHSRP MLYCD MTOR NASP NUP35 NUP54 NXN PABPN1 PARVA PDXP PFKM PIK3C2A PRDX6 PTBP1 PTPRK RPA1 RTCB SEH1L SF3B2 SFRP5 SHMT2 TBL1XR1 THOC2 TMED7 TPR TTC7B U2AF2 UBE2M XRCC5 ZDHHC5 ZFYVE16

Column: mmc3.xlsx-RPE_biological_process-Unnamed_463
Genes (56): ABCA2 ADAR AKAP12 ALDH3A2 ALDOA ALDOC ALKBH5 AP2A1 APPL1 BAX C3 CAVIN1 CLPTM1 COL5A1 CPNE1 CSTF1 CTR9 DHX9 F11R GNPDA2 GPS1 GPX1 HSP90AA1 IGF1R MAP2K2 MATN2 MTA1 MYH9 NAT10 NIBAN1 NME1 PDCD6IP PDGFRB PHF5A PPM1G PPT1 PRPF6 RING1 RPL13 RPL37A SARNP SIRPA SLMAP SUPT6H TAGLN TAP1 TARDBP TCIRG1 TMED5 TMEM106B TRIM28 TYR UGGT1 YWHAH YWHAZ ZNF207

Column: mmc3.xlsx-RPE_biological_process-Unnamed_464
Genes (58): ABCE1 AHCY ALDOA CAPN2 CBX3 CFL1 COG6 COLEC12 CTNNB1 DBN1 DDX39B DDX3X DHX9 ELAVL1 FKBP3 FN1 GPX4 GTF3C3 HCFC1 HDHD5 HSPG2 ILK IQGAP1 KRAS LAMC1 LMBRD1 LONP1 MAN2A1 MAPK3 NDUFA9 NME1 NUP210 PARK7 PIAS1 PIK3C2A PLD1 PNPLA6 POGLUT1 PRMT5 PRPF19 PSMF1 PTPRK QKI QPRT RAP2B RFC4 S100A10 SCARB2 SEC62 SFPQ SNRPA SPTAN1 STXBP2 SUPT16H SYMPK TMED2 VASP VTA1

Column: mmc3.xlsx-RPE_biological_process-Unnamed_465
Genes (57): ABCA7 ADAR AP2M1 ARHGDIA ARID1B BSCL2 BST2 CAV1 CPSF6 DDX17 DDX39B DYNLL1 EIF5 ERLIN1 ETFB F11R FARSA FRZB GNAS GOLGA2 GPC1 GRPEL1 GSTM3 HNRNPK HSD17B4 ISYNA1 KDM1A KRT9 MAPK3 MGP MTHFD1 NME1 NOS1AP NPM1 PGRMC1 PKM POLDIP3 PSMC5 PTGIS RAD23B RPS8 RTN4 SAR1B SERINC1 SERPINH1 SNX27 SRSF1 STT3B STXBP1 SULT1A1 SUN1 SYT17 THOC1 TIMP3 TIPRL TUBA4A VPS4A

Column: mmc3.xlsx-RPE_biological_process-Unnamed_466
Genes (58): AARS1 ABCD1 ACSL4 ACTN4 ADAR AK5 AKAP12 ALDH3A2 ALYREF APEX1 BAX BDH2 BRD4 BUB3 CAB39 CAD CAMK2D CAMSAP3 CCAR2 CPT1A DCLK1 EIF4A3 FNDC3A GDPD5 HDGF HECW1 HSPB1 IGF1R IMPDH2 IWS1 MCCC2 MYH11 MYO7A NDUFB10 NIBAN2 NXN PABPN1 PAFAH1B1 PDCD6IP PDK1 PDLIM7 PMPCA PPP1R10 PSMF1 RAB35 RAD21 RPL6 RPLP2 RRAS S100A10 SNRPC SNU13 TGFB2 TMOD1 TYR UBE2Z WTAP ZFYVE16

Column: mmc3.xlsx-RPE_biological_process-Unnamed_467
Genes (57): AARS2 ABHD16A ALKBH5 APEH CDC50A CDH3 CSNK1G2 DAG1 EDC4 EPS15 EXOSC10 HDAC1 HVCN1 IFI30 IGFBP7 IQGAP1 IWS1 LAMA5 MAGI2 MGLL MRPS9 MTOR NDUFS3 NENF NUDT4 PABPN1 PAF1 PLAA PPA2 PRPF31 PSMB6 PSME2 PSMF1 PTK2B PTPN11 PTPRK RPL37A RPL4 RPL7 S100A7 SARNP SBDS SDCBP SEC61A2 SEC63 SERPINA3 SLC16A8 SNX27 SORCS2 SSB TCIRG1 TFIP11 TMED4 TXNL4A VAC14 WARS1 YWHAH

Column: mmc3.xlsx-RPE_biological_process-Unnamed_468
Genes (57): ABCB6 ABCE1 ACAT2 ACBD5 ARFGEF2 BUB3 CCT3 CDH3 CPSF2 CRKL CSTF1 CTBP2 CTSV CTSZ CUL3 DHCR7 ELAVL1 FLNA GOLGA4 HNRNPA1 HNRNPL IGFBP5 KRAS MDK MTDH MTX3 NDUFAF1 NMNAT1 NPC1 NSFL1C PARK7 PBXIP1 PDGFRB PFKL PFKM PICALM PIN1 PMPCB PPP2R1A PRDM16 PSMF1 PTK2B PTN RPL31 S100A9 SEH1L SNRPA1 SRC SRI THOC2 TM9SF4 TMED7 TPR UGGT1 UGP2 XRCC6 ZYX

Column: mmc3.xlsx-RPE_biological_process-Unnamed_469
Genes (58): ABI2 ADAM10 ADAR AHCY ANXA3 AP1M1 CAMK2D CDC42EP4 CELSR2 CRB2 CTSH CUL1 DAB2IP DAGLB EIF4A3 EIF4H EMP3 FDPS FN1 GPX4 GTF3C2 HACD3 HNRNPD HNRNPM HSD17B4 IGF2R JAM3 KRT8 LAMC1 MBP MTDH NIBAN1 NID1 NUP43 PARK7 PDCD6IP PLXNA1 PRPF40A PRPF6 RBM15 RBM4 RPS8 SEC63 SEH1L SERPINF1 SF1 SF3A2 SLMAP SNAP23 SPINT1 SRP19 SUN1 SYMPK TMED5 VTA1 WDR77 YWHAB YWHAH

Column: mmc3.xlsx-RPE_biological_process-Unnamed_470
Genes (56): ACSL4 AKAP12 ALYREF AP2A2 CAB39 CAMK2A CAV1 CBX8 CELSR2 DCTD DHX9 ECHS1 ELOB FABP5 FKBP1A FLNA GATAD2A GATAD2B GBP1 GSK3A HSPA2 IDH1 ITGA6 ITGA7 LMAN1 LZTFL1 MAD2L1 MYRIP NDUFV3 NUDT5 PAFAH1B1 PCNA PEF1 PGRMC1 PIAS1 PIK3C2A PLD1 PPP2CB PREB PRKAR2A PRKDC RDH10 RHOB RIDA SCRIB SLC27A2 SNRPB2 SNX25 SSB STXBP1 STXBP2 SYT17 THBS1 WDR33 YIF1B YWHAE

Column: mmc3.xlsx-RPE_biological_process-Unnamed_471
Genes (58): ABCA2 ABCD1 ANK2 ARL3 ASH2L ATP1B2 CAMK2D CAT COL4A2 CPT1A CREB1 CRKL CUL3 DAAM2 DLG3 ELAVL1 EPHB3 ERBIN GBP1 GDI1 GFPT1 GOLGA2 HPRT1 HSPA4 INPP5A KHDRBS1 LNPK MAP1B MLYCD MPST MRPS9 NAMPT NASP NDUFA9 NDUFS6 PAF1 POR PREB PRKCD PRNP PSMB6 PTPN11 RALY RPL31 RPL7 RPS16 SERPINB4 SNU13 SORCS2 SRP14 SRSF3 SRSF7 STRA6 TBCD TIPRL TM9SF3 TMED5 UFL1

Column: mmc3.xlsx-RPE_biological_process-Unnamed_472
Genes (58): ABCA2 AGAP3 AK5 BCKDK CAMSAP3 CCAR1 CD46 CLIC4 CPSF2 CSTA DDR2 DKC1 EGFR ERGIC3 FABP5 GBP1 HSD17B4 IGF2BP3 IPO7 KRAS KRT5 LAMB2 LMBRD1 LONP1 LYZ MAOA MAPK3 MTX3 MYOF NDUFB9 NPM1 PAF1 PDLIM7 PMPCA PPT1 PRDX6 PTN PTPN11 RAB38 RBM4 RHOB RPL21 S100A9 SAR1B SBDS SGTA SLC27A2 SNX4 SPCS3 SRRM1 SRSF4 SUPT4H1 SYNGR1 TFIP11 TMED10 UQCRC2 VEZF1 WBP11

Column: mmc3.xlsx-RPE_biological_process-Unnamed_473
Genes (57): ADSS1 AP1B1 AP1M1 ATP6V1C2 BUB3 CAD CCN2 COG6 CREB1 CTNNB1 EIF4A2 EMILIN1 EPHB2 EPS15 FLNA GALNT1 GOLGA4 GPM6A GSK3A GSTM3 HNRNPA1 HNRNPL HSD17B14 JAM3 KDM1A KIF2A KRT1 MTOR MVP MYH14 MYL9 MYO7A NPC1 NUDT21 PAK2 PIK3C2A PIP4K2C PLAA PNPO PPM1G PSMA7 PTN PTPN11 RAB14 RAD21 RAP2A RPL30 RPL37A RPS16 SNX25 SRP19 TAP1 TM9SF3 TOP1 TWF2 UBE2K UGGT1

Column: mmc3.xlsx-RPE_biological_process-Unnamed_474
Genes (59): ADAR ADD1 ANK3 ANXA2 AP2A1 ATP2B1 ATP6V1G1 CAST CCT2 CFL2 CLU DAB2IP DDX5 DYNC1LI2 EIF4A3 ELAVL1 GBP1 GCN1 GPAA1 GSTO1 HAGH HNRNPA2B1 HSP90AB1 JAM2 KRT6B LAMB1 MBOAT7 NPC1 NXF1 PALM PALS1 PARK7 PAWR PDCD4 PLD1 PMPCA POLDIP3 PRPF6 PSMA6 PTN QKI RALB RING1 RPL30 SCRIB SERPINB9 SF3A2 SHMT2 SMC3 SNX25 SPINT1 SRP9 SSB STIM1 TARS1 TRIM28 TYR XPO7 YWHAB

Column: mmc3.xlsx-RPE_biological_process-Unnamed_475
Genes (57): ADNP ADSS2 AGK ALDOC ANK2 ANXA3 ATP6V1A ATXN10 BAG2 BSG BST2 CAB39 CAPN1 CRK DNASE1L1 DSC2 EPS15 ERBIN EXOSC4 GSK3A GTF3C3 HK1 HNRNPA1 HSD17B4 HSPG2 IL33 ILF2 JAM3 KHSRP MACROH2A2 MAGI2 MTHFD1L NDUFA7 NDUFC2 PDGFRB PLOD3 RAB5A RBM10 RBM17 RBM39 ROMO1 RPL31 S100A7 SAR1B SEMA4B SERINC1 SERPINB4 SMARCC2 SPINT1 STX8 TAPT1 THBS1 THOC2 TIMM44 USP14 XRCC6 ZC3H11A

Column: mmc3.xlsx-RPE_biological_process-Unnamed_476
Genes (58): ABCB6 ABCD3 ACTN4 ADAM10 AEBP1 ALYREF AP1M1 ASS1 ATP6V1H BLVRA C2CD5 C3 C4A CCNA2 CCT2 CRKL CTR9 CYP1B1 EXOSC2 FDPS FERMT2 FUS GGCT GPC1 GUK1 HNRNPA0 HNRNPLL HSP90AA1 IGF1R ILK LAMA5 MCCC2 MDK MFAP2 MYBBP1A NAMPT PDGFRB PLPP3 POLR2G PRKCB PRPF19 PSPC1 RHOB RNH1 RPL6 S100A9 SF3B1 SLC17A5 SLC25A23 SNX30 SPCS3 SPINT1 STRAP STXBP1 SYNE2 TJP1 TMED2 UGGT1

Column: mmc3.xlsx-RPE_biological_process-Unnamed_477
Genes (58): ATP6V1C2 CAD CLCN2 COL4A1 CPD CRK CTNNB1 CTNNBL1 DAB2IP DHCR24 DHX15 ECHDC1 EFTUD2 EGFR ELOB EPB41L3 FARSB FERMT2 FN1 GMFB GOLGA4 GOT1 HACD3 HLA-B HMGCL IARS2 IDH1 IGF2R IQGAP1 ITIH5 KRT16 LGALS3 MARK2 MAT2A MYO1C NDUFS1 NUP153 PDHX PDLIM5 PPA2 PPIG PPM1B RPL30 RTN4 SET SMPD4 SNRPA1 SORCS2 SRSF3 SUPT4H1 TMED4 TRIM28 UFL1 USP9X VASP YWHAB YWHAG YWHAQ

Column: mmc3.xlsx-RPE_biological_process-Unnamed_478
Genes (58): ACAT2 ATP6V1B2 BEST1 BIN1 CCDC47 CNPY3 COG6 CTBS DCTD DPYSL3 EIF4A3 FAF2 FIP1L1 GJA1 GLUD1 GNAI1 H1-0 HINT1 HSP90AB1 ITGA6 KRT9 LGALS3 LYZ MACROH2A2 MAPK3 MGLL MTX3 MYRIP NIPBL NUP210 NXF1 PAFAH1B1 PCSK6 PFKM PGAM5 PNPO PSMF1 QKI RAB33B RFC1 SART3 SCRIB SLK SMARCA4 SRSF4 SSB STRAP TAP2 TCIRG1 TCOF1 TFRC THBS1 TMED7 TUBA1A USO1 VPS54 WARS1 WDR5

Column: mmc3.xlsx-RPE_biological_process-Unnamed_479
Genes (59): ABCA7 ABCB6 ACADM ADAM10 AGAP3 AP1S2 AP2A1 ASPSCR1 ATP6AP1 CAVIN1 CBX8 CDC42EP4 CPNE1 CREB1 CTNNB1 CUX1 DDB1 DDX5 DPYSL3 DUSP3 ELOB FASN FBLN5 FLRT3 GFPT1 GPD1L GPX4 GSPT1 HMGA1 HSD17B12 INSR KRR1 NAXE NCBP1 NUBP1 PARP1 PDCD4 PDCD6IP PEBP1 POLDIP3 RAB14 RAB5A RPA1 RPL31 RRAS SARNP SEMA3B SERPINF1 SET SMARCA4 SRI SRP19 STXBP1 TNFRSF14 TP53BP1 VPS4A YWHAB ZC3H11A ZCCHC8

Column: mmc3.xlsx-RPE_biological_process-Unnamed_480
Genes (57): ALDOC ANK2 ANK3 ATP6AP2 BCAT1 C2CD5 CAPZA1 COTL1 CTNNB1 DCLK1 DCLK2 EIF4H FBLN5 GAPDH GBP1 GJA1 GMFB HMGA1 IARS2 IGF2BP2 IK INSR IQGAP1 LAMA2 MANBA MATN2 NDUFV3 NUP133 PCYOX1 PDHB PLAA PMVK PPP1R10 PREB PSMA7 PTBP1 RAB5B RABL3 RIDA ROMO1 RPL18 RPL21 RPL7 SAE1 SBDS SHMT1 SLC25A12 SNX25 SRSF3 SSRP1 STXBP1 STXBP2 TRAPPC8 TUBB U2AF2 XRCC6 YWHAB

Column: mmc3.xlsx-RPE_biological_process-Unnamed_481
Genes (56): AASDHPPT ABR AGRN ANXA1 ANXA2 ARID1B ASH2L ATP2B1 ATP6V1A BAG2 CAV1 CRKL CTSV DCLK1 DDAH1 DDX18 DLG3 DYNLRB1 ECHS1 EIF4A3 EPB41 ERBIN FXR1 GOLGA2 HDAC1 LIN7A LMNB1 MACROH2A2 MAVS MLYCD MYH10 NAT10 NFIC NUCKS1 NUP153 PGAM1 PIK3C2A PIN1 PPT1 PRDM16 PRPF19 PTK2B PTPRF RAB33A RANBP1 RPL13 RPL6 SRSF4 SRSF9 SUPT6H THY1 TWF2 UBE2K VPS26B WFS1 XRCC5

Column: mmc3.xlsx-RPE_biological_process-Unnamed_482
Genes (57): AK5 ANXA2 APP ASPH CAMK2D CAMSAP3 CDC73 CLSTN1 CLTB COX5B CRKL CTSC DHX30 DSC1 EGFR FADS3 GLUL GPS1 HK1 HMGCL HNRNPA1 INPP5A KRAS MACF1 MAN2B1 MBP MTREX MYLK NDUFA9 NDUFS3 NIBAN2 NUP37 P2RX4 PDHX PGM1 PLPP3 POLDIP3 PRDM16 PRMT5 PSMA6 QDPR RAB14 RAC3 RAD23B RPL18 RPL6 SF3B4 SFPQ SLC12A2 SPCS3 SRC STRAP STX8 THY1 UBE2K USO1 YWHAH

Column: mmc3.xlsx-RPE_biological_process-Unnamed_483
Genes (57): ACTA2 ALDH6A1 AP1B1 AP1S2 ATP6V1B2 BASP1 CAMK2A CAPG CELSR2 CXADR DHCR24 DHX9 DLAT DSP DYNC1LI2 EEF2 ENTPD8 FASTKD4 GDI1 GMFB GSPT1 GSTM3 GYG1 HARS2 HDAC1 HSPB8 LHPP MAGI2 MAGT1 MAN2A1 MAP4 NCBP1 NHERF2 NRP2 NUP205 NUP43 NUP93 PIAS1 PIP4K2C PPP5C PRDX1 PRKCB PRPF19 PSMA6 RALB RCC1 ROMO1 RPL30 RPL37A RRBP1 SART3 SERPINA3 SLC27A2 SRP54 THRAP3 TMED4 YWHAG

Column: mmc3.xlsx-RPE_biological_process-Unnamed_484
Genes (57): AP2A1 APP ARID1A ATP1B2 CAB39 CCN2 CCNA2 CDH3 CEBPB CRKL CROCC CST3 CUX1 DCTN1 DLG3 DSC1 EXOSC6 GALNT1 GJA1 GMPPB GPAA1 HNRNPA2B1 HSP90AB1 ILF3 KRR1 LTA4H MAB21L1 MAP2K2 NXF1 OSTF1 PARK7 PICALM PLIN2 QDPR RAB14 RAB33B RABL3 RFC2 RPL18 RPL26 RPL4 SARDH SCAI SEMA4B SF3B6 SLC3A2 SNRPD2 SRSF1 SRSF5 STMN1 TARS2 TMED7 TOP1 USP14 VBP1 VPS13C WDR5

Column: mmc3.xlsx-RPE_biological_process-Unnamed_485
Genes (57): AARS1 ADAR AGK ARFGAP1 ASH2L ASRGL1 ATP2B2 CA2 CCNA2 CCT8 COX5B DCTN2 EGFR EXOSC2 EXOSC6 FARSB FN1 G6PD GAPDH GPC1 HMGCL HNRNPA2B1 HNRNPF HNRNPU HSD17B2 HSD17B4 ILF2 IPO5 KIRREL1 KRT5 KRT6A KRT85 LIN7A LIN7C MAPK3 MTOR NPC1 NUP107 NUP160 NUP214 PDCD6IP PHGDH PPA2 PPME1 RBM15B RPL27 RPLP2 RPTOR SET SMPDL3B SPR SRC TBL1XR1 TM9SF2 UGGT1 YWHAG ZC3H11A

Column: mmc3.xlsx-RPE_biological_process-Unnamed_486
Genes (57): ALYREF ANK3 ANXA7 APPL1 ATP6V1H C2CD5 CAPZA1 CCT6A CD47 CRB2 DCD DLD DSG2 FDPS FN1 GAPDH GSTP1 HLA-B ITM2C KPNB1 KRT1 LAMC1 LSM4 ME1 MMP14 MT-ND1 NCBP1 NDUFS6 NRP2 NUP37 NUP88 PDGFRB PPM1B PPP1R10 PSPC1 PTPN11 RAB33B RAB5A RHOBTB3 ROMO1 RPL4 RPL6 RTCA SERPINA1 SLC23A2 SRSF1 SRSF9 STXBP2 TAGLN3 TARS2 TOLLIP TUBB4A UBE2L3 UCHL1 WARS1 XRCC6 YWHAB
